Paper: PMC11377774 (part 2 of 9)
Source: Rummagene, which extracts columns of genes from supplementary tables. Genes are given as human symbols even where the study used another organism, and not in the table's order.

Column: 41467_2024_51767_MOESM5_ESM.xlsx-pDC-gene
Genes (1508): COQ7, MRPS10, MILR1, BIK, LY9, LRR1, MYMX, YIF1B, PSMB9, RPS11, DAPK1, PSME1, PPP1R2, UVRAG, DOCK10, CAPG, NOP56, SELPLG, AHCY, CHD9, UBR2, LILRB1, CD53, RPS3A, SNX20, DIP2A, GTF2I, MED26, STN1, RPL38, RPP25, PBRM1, PHC3, TSPAN13, LSM8, CTSS, ST6GALNAC4, CD37, DAZAP2, BUD23, IRF4, PLAC8, ARHGEF1, TOX2, CKS2, CD36, RGS19, SCT, CHMP1B, TIMM17B, GMPPB, CANX, ISG20, JTB, ARPP21, MFSD12, COX6B1, TNFSF13B, FUT7, NBPF10, FNBP1, ORAI2, RNF126, TGFBI, RPS15A, CYRIB, RAP2B, PFKFB3, CIB2, SSR3, H2BC12, SHD, SCLT1, TMEM8B, WNT10A, PPIB, CD3E, ETF1, TCIRG1, CHCHD7, IQSEC1, ZNF791, NICOL1, AKAP9, LSM10, STXBP2, GZMB, SRPRA, RPL27A, POMP, MACROH2A1, RPS28, CYTH4, C6orf62, ADCY7, HCLS1, OAS1, TENT2, P2RX1, GRIPAP1, IL10RA, EFHD2, GNAI2, ATP5MC2, ERP29, DNAJC4, ASIP, HSPH1, PRMT7, LSM6, H2AC8, UBE2L3, MOB1B, HAPSTR1, PIGG, CLK1, SMG7, ATG101, AMZ2, IFI44L, PPP1R18, PTPN1, H2BC18, PTPRS, DCK, HSP90B1, CIAO2B, PTPN7, PDS5A, ZNF431, ACAA1, RBX1, FGD3, CFL1, SRD5A1, DNAJC7, COPE, BLK, RPL21, NHLRC3, ATP8A1, PAG1, ARHGAP4, TUBGCP3, NDUFV2, UNC93B1, C1orf162, CSF2RB, ARL6IP6, TAMALIN, TSC22D3, ZNF296, TMED10, CAPZA1, COX7A2, SMCHD1, HNRNPA2B1, LIME1, VAMP8, TNFAIP8, USP24, BTN2A2, ZC3HAV1, FMNL1, TASOR, CYSLTR1, SKAP2, KDM2B, SRSF6, SH2B3, PET100, CIITA, ITCH, DMTF1, BAK1, CFLAR, UBE2D2, LNPEP, UHMK1, ADGRG5, PI4KA, MX1, PROC, ARF6, SPCS3, RCSD1, NFATC2IP, VAC14, KIF5B, NDUFA1, NKG7, ARMCX6, ABCA7, TEP1, RGS18, TDG, RAB4B, PDE7A, KBTBD8, RPS21, KDM6B, DCP2, B2M, RAP1GDS1, DCLRE1C, EGLN3, ANP32A, TNFRSF21, UQCR10, HLA-DPA1, PCNT, POLR2A, FCHSD2, ARHGAP9, ATF7IP2, STAP1, ZNF714, PCED1B, PIK3CG, AZIN2, DMXL2, NIN, H3C10, FAU, HAVCR2, GPSM3, CD74, TNFRSF17, STAC3, ARL6IP1, RPS4X, CCDC88A, BANP, CNOT2, G3BP2, MEF2C, EAF2, TNFSF9, SPIB, KLF13, UCK2, RBM39, CCNT1, PTPMT1, TRAF4, DCPS, ACSF3, RNF149, SLC2A6, S1PR4, ADGRE5, SLC38A1, PAK1, SLC44A2, H1-4, HLA-C, ANTKMT, TRPM2, XRN1, TRIB1, TLR9, UBE2L6, CD300A, SFPQ, TOP1MT, RHBDF2, PLP2, TASP1, PABIR2, PSMB8, NUDT22, RBBP6, STRBP, ZNF490, SLC32A1, SERPINF2, ARAP2, CDCA7L, TAGLN2, SAMD9L, BCAS2, NGLY1, RHOF, MCM5, SYNGR2, MYL12A, IL2RG, NEK8, CD38, SLC37A1, HSPA1A, GLS, NDUFB1, AKIRIN2, BCL7A, EVI2B, DHRS7, ATP6V0B, SNX29, RNASET2, SYAP1, PRR13, PRKCB, DPP7, C16orf54, AREG, STX16, UBE2J1, NR4A3, MALT1, SRP14, IDI1, CD86, NECAP2, TRIM38, STK17A, RSRP1, CALHM6, UGCG, RNF138, SUSD1, SERTAD2, YME1L1, TAGAP, UTP3, WDFY2, HLA-F, TARBP1, BRD4, MAP3K8, DCAF12, DGKD, RPS16, ITGAL, ZEB2, FAM13B, FCER1A, LHFPL2, PRKACB, TPM3, NAP1L1, ATP5MC3, DTNBP1, IFNAR1, PRKCD, RAC2, MARCHF1, AP1S3, EXOSC5, FERMT3, PTK2B, OSTC, PSMB3, ARID1B, CUX2, PYCARD, RGS1, SRSF7, CNPY3, JCHAIN, TIMM13, ZMIZ2, MAST3, FAM107B, TACC1, PLD4, GMPR, RGS10, UBC, CYCS, RPL39, DNAJB11, SH3BGRL3, DNAJB4, SYK, DNM2, MYCBP, ZFAND2A, NOTCH4, LYSMD2, LAMTOR5, ROMO1, MYO1G, STT3B, SPNS3, H2AZ2, SCNM1, KANSL1, PCNX4, ATOSA, RBBP4, CYLD, TGIF2, HLA-DQA2, GNG7, HINT2, SAP30BP, SARAF, ARL5A, RNF166, EMB, LENG8, HLA-DQA1, SLC35H1, H1-2, INTS6, FMNL3, ATP5F1E, EPHB1, SND1, NABP1, MTPN, DBI, ARID3A, PPM1G, CD4, UBE2F, LILRB2, ME2, TET2, COL24A1, LRCH4, USP15, LUC7L3, SIT1, SLC15A4, EIF2S2, ZNF331, HSH2D, ITGAE, HLA-DQB1, GPR183, IFNLR1, LRRC26, CCDC88B, CYTIP, RBM3, TMEM268, ERN1, LILRA4, WAPL, H2BC11, RPS12, MAP3K2, LAPTM5, RBM47, RBM38, CUX1, THADA, XPNPEP1, COX7C, PFDN6, SNCA, TPTEP2-CSNK1E, CNTRL, ATP6V0C, ZNF267, RPAP3, CGAS, CCDC57, ZFAT, TMEM167A, LAGE3, RPS20, SIVA1, CORO1A, SMCO4, ECHDC1, RPS29, SH3TC1, BID, OCIAD2, MYO5A, IL18R1, FUZ, RUBCNL, PAPOLA, RICTOR, CCR7, NUCB2, GLT1D1, ARID3B, PRMT9, EIF2AK2, TBCA, ATP5MF, OAZ1, ITM2C, H1-10, NADSYN1, SPN, SGSM3, CRYM, PRPF38B, GALNT7, RIPOR2, TCF4, HLA-DRB5, CYFIP2, BLNK, TTC13, EML4, PER1, PDPK1, NT5C3A, SEPTIN1, JMJD1C, SELL, DENND4B, HHEX, UXT, CNR2, CDC40, SLC12A3, LSM4, NUP62, EIF2AK4, TTC24, GCA, PHF11, GNA13, ATP6V1G1, TMA7, PHYKPL, TGFBR1, MYL12B, SNX10, MYO9B, RESF1, HINT1, ERCC1, ANKRD44, RPSA, STK17B, MPEG1, SLA2, SEPTIN9, HLA-B, BTG1, CSF1R, DNAJC5, RASGRP2, MAPRE2, CYBB, SLC12A7, ATP6V0E1, PTRHD1, CMKLR1, CDK2AP2, TMEM260, DMXL1, HLA-DMA, TPP1, CYP46A1, CRIP1, RANBP2, CARD11, EDEM1, NANS, MCTS1, PSMA6, DDX3X, PABPC1, SPCS1, GNPTAB, ALG2, PAN3, TWF2, BIN2, RAB8A, POLB, NMI, SLC46A3, RNF139, SLC35E1, HDAC9, ADAM19, CD55, NCF1, PTPRCAP, H3-3B, PTGER4, IFI35, RNF130, RNASEK, VPS13C, GALNT3, NOP2, ZCCHC7, KMO, ANAPC15, SDF2L1, IRF8, BTLA, PHB1, MAP1A, ITPR2, ARHGAP31, ULK1, GIT2, TMEM131, YWHAZ, MAP2K3, BAX, CHD1L, PSMB10, WIPF1, MYO1E, VAV1, ACP5, HNRNPU, PRPF40A, RUNX2, CHMP5, TFRC, ARMH1, INTS9, PPP1R15A, UBB, FOXN2, ARPC1B, THBD, PTP4A1, UBE2K, IKZF1, KMT2C, SPG11, PFN1, ATAD2B, APEX1, ZMYM2, PIP5K1A, TTC39C, NIPSNAP3A, AKNA, MANF, SELENOH, AP1G2, PLEKHA2, JARID2, CLEC4A, BAZ2B, NBPF26, MAP3K14, RPL23, TTC14, EIF4G2, TBC1D8, H2BC21, HIVEP1, BCL11A, ATP11B, FBXO6, MSL2, SIDT1, A1BG, COBLL1, TIFAB, ARHGEF7, SRSF2, PPP1R9B, KPNA2, EPHA2, ERAP2, MIF4GD, GMFG, USP18, ISG15, RPS27, TATDN3, CCDC18, AFTPH, HLA-DPB1, B4GALT1, LYN, H2AC6, CLTC, PARK7, SOX4, TXN, CRLF3, ITGB7, PARP10, FAM174C, WDFY4, NUP42, SRSF5, PIK3R5, OPN3, LRRC8D, IRF2BP2, CTSC, ARHGAP25, ETV6, UBL5, LCP1, NDUFB3, BRMS1, RGS2, LPXN, LTB, DERL3, CLIC3, NAPA, STAT1, IFIT2, CERS6, AP1S2, ITGA4, SNRPG, CD180, HLA-DRA, IFI44, DNAJB1, MAD2L2, BST2, EEF1B2, ARHGAP45, ARID4B, CCDC91, TMEM248, FAM53C, PLEK, UPF3B, NCKAP1L, ZDHHC4, LIMD1, VOPP1, LILRA5, CLEC4C, KDM5A, ZNF394, NSMCE3, SNRPF, SMIM3, ERO1B, DNAJA4, JUND, IDS, PLCB2, ALOX5AP, BDP1, NRROS, ENTPD4, TP53I13, GGNBP2, ZMYND8, RPS10, HIGD1A, PTPRE, RGS14, SNRPN, PARP4, TMEM243, SELENOS, SCAMP2, ARL4C, TYK2, PARVG, PHEX, COX5A, HCFC1, CDYL, HCCS, RPLP1, ANKRD12, STAT2, FGD2, TOR3A, TMIGD2, RPL41, PTPN6, CTSZ, RPL23A, MED13L, EOLA2, SLC1A4, TRABD, VRK2, YPEL5, LDLRAD4, MYBL2, PACSIN1, ACAP1, LZTFL1, PMAIP1, SIRAL2, SLC35E2B, NAA25, RNASEH2B, AHI1, KCNK17, HMGN3, RPL22, OTULINL, MRPL36, EIF4A3, AKAP13, PNN, UTP6, TALDO1, LRIF1, ARHGDIB, HERPUD1, PACC1, ING3, ZNF800, SLC20A1, IREB2, NR4A2, NMT1, FLII, CHD2, SASH3, COMMD6, SSR1, DNAJA1, IRAK4, RASSF7, HCK, IQGAP2, CYB561A3, ITGB2, HEATR5B, NAGK, CSF2RA, ERLN, RELL2, RPS13, UTRN, POU2F2, MKNK2, CCAR1, LRRK1, NPIPB5, GRN, NDUFC2, MIIP, CBX4, ADAR, HSPA6, TNK2, SNRNP25, ARPC2, LGMN, NSUN2, NIPAL3, NFX1, MFSD2A, PIK3CD, TSTD1, SHOC2, APOBEC3G, RPS6KA4, CXXC5, BAZ1A, FBXW11, MYO15B, HNRNPH1, MXD1, RPLP2, RAP1GAP2, TRAM1, P2RY6, HRH2, MTCH2, MANBA, KDM6A, COX4I1, CISH, TDP1, SPATA13, PSMA5, RBM33, USP4, KRI1, UCP2, TGFB1, DEDD2, UPF2, SLC7A6, CXCR3, SETD2, REL, MYCL, CHST11, SCAF11, SP140, ARID2, PFKFB2, FKBP2, SUZ12, ATF7IP, NBPF19, IRAG2, SLFN11, CLN8, ZDHHC12, DGKZ, CD164, HSP90AA1, CORO1C, ENPP2, RAB29, H1-3, H2AC18, OAS2, TRA2B, AKAP17A, PPP4R3A, R3HDM1, TASL, BORCS5, ICAM3, NACA, CD83, IGSF6, UBE2W, IL18, CCDC69, CYTH1, POP5, TMEM107, PPM1J, PLXNB2, CXCR4, SEL1L3, SINHCAF, SDHAF3, EIF1AY, EIF4EBP3, SLC7A11, DAPP1, DNAJB9, EPSTI1, RBM6, RPS19, ARL11, CAPRIN1, PDE4B, CTNS, COX17, RELT, CD52, ZNF10, DENND1C, NUDT1, SCN9A, ABRACL, TMSB4X, TSLIG1, DDT, RAB21, CD69, DHTKD1, RASAL3, NDUFA2, SH3KBP1, RAD9A, LEPROTL1, PFKP, INPP5D, PDIA4, SNX9, IKBKG, PPM1K, CCND3, FCER1G, RUNX3, SRSF3, CPPED1, GNA15, PLCG2, ABI1, SERPINB9, ATP6V1E1, HVCN1, SLC25A5, USP36, CYB5R4, RNASE6, LARP4B, KCNAB2, SCAMP5, SUB1, PTBP3, SERP1, STX7, HLA-DOA, LAIR1, ATXN2L, UQCC6, NUAK2, PPP2R5C, COG3, HIPK1, IER5, TAP1, U2AF1L4, FYB1, LGALS9, STARD7, RNF11, NIPA1, RPL27, IL3RA, RPL22L1, HDAC10, MIS18BP1, SMAP2, BAG1, CNN2, ARPC4, CCR2, DNASE1L3, HNRNPC, C11orf98, ARHGAP15, MCL1, CHML, UNC119, MTMR14, GNG5, CLEC2B, TNNI2, RPL28, BBLN, UIMC1, TRAPPC1, SETDB2, DBNL, DCAF7, EIF3A, NDUFA7, FCRLA, BCL2A1, USP32, PPM1B, FKBP5, PTPN22, HSPA8, CAP1, CSK, PHACTR1, MBP, RPL37A, KPTN, THEMIS2, SMIM5, TXNL4A, CCL3, STK4, TRIM22, MYD88, RILPL2, SPINT2, CENPC, PATL2, JPT1, LANCL1, ST8SIA4, LAMP5, MRPL23, RFX5, PNISR, ATP5MK, SNAP29, CCDC14, P2RY14, SFT2D2, ZNF217, ZNRF2, GRSF1, AFF3, SH3BP1, TBC1D4, DAAM1, NME8, ACTR3, DUSP5, CTSB, RSAD2, UBE2A, DDIT4, SEC61G, GPM6B, NDUFA3, KLHL6, DTX2, VPS36, TRAPPC6B, GTF3A, FXYD5, MYO1F, FNBP4, ACTR2, HIGD2A, NOPCHAP1, WASHC4, IGFLR1, MEF2D, PALD1, DOCK8, PREX1, MCOLN2, AIF1, COMT, PPP6R1, CD82, DPP4, ALPK2, INPP4A, UQCR11, OFD1, DUSP2, BHLHE40, ATP5MJ, DRAP1, FLT3, NADK, GRAMD1B, SUPT4H1, ITSN2, RASSF2, FKBP15, GM2A, ZDHHC24, M6PR, GLRX, PLEKHO1, ARHGAP30, ODC1, IFNAR2, DOCK2, H2AC19, TFEC, PPP1R10, PSD4, CD247, HPS4, NIBAN3, CCL4, PGGT1B, ATM, ARHGAP17, PROSER1, LAP3, SAMHD1, FKBP3, HMGA1, XBP1, N4BP2, NECTIN1, CD2, LRRFIP1, S100PBP, TMX1, EIF4A1, EZR, IRF7, GPR65, SULF2, IVNS1ABP, SNRPB, TSPYL2, PNOC, ADK, BACC1, PIK3AP1, C12orf75, KCTD19, FARP2, HHAT, SEC11C, BTAF1, CD48, RHEX, ST6GAL1, SLC2A1, MT1G, MRPS12, RPL35, RASGEF1B, TFPT, CREM, SEC61B, RABGAP1L, GMIP, ADA2, SLC35F3, HLA-DMB, DDX24, COX14, PLAAT3, TRA2A, CEACAM21, BTG2, CLCN5, APRT, CD1E, CYRIA, BCL2L13, EVL, RYBP, MTMR1, MZB1, OST4, DDX17, PCGF5, RHOG, RHOH, CDH1, ATF5, NUP160, SPI1, SELENOK, ABHD15, CCDC138, SSR4, MTDH, BRD2, XAF1, ZNF107, N4BP2L1, MT1X, ARHGAP18, MX2, SRGN, ATP6V0D1, TMEM156, SYNRG, HSPE1, BCL2L11, UCHL3, MOB1A, CACYBP, TMEM63A, IVD, PSMD7, IDH3A, RPL34, OGT, UBE2S, BLTP2, RECQL5, HNRNPD, LYPLA1, C18orf32, PCNX1, VEGFB, TNFRSF1B, PPP1CB, NPC1, NIPBL, ARRB2, JAK2, EXOC6, BANK1, CCDC186, HYOU1, NRDC, PPP1R14B, SMARCB1, GGA2, ARRDC1, TNKS2, NR3C1, PTCRA, MICAL1, USF2, EOLA1, CTPS1, ZNF592, ARK2N, CKAP2, HSPA1B, CLASP2, PAXX, DDX5, GPX7, ADPGK, JOSD1, TMEM160, RNF213, CIAO2A, RPS23, PPIA, TCL1A, IGF2R, ABHD3, CCDC183, SUPT5H, ABCG1, SEPTIN6, EMC6, KYNU, TNFSF13, AGPAT5, RPL26, PTPN2, ZFYVE26, EVI2A, CELF2, ZNF207, ELMO1, PSMA2, NAGA, CSNK1G2, TSEN54, CCDC50, ATP2A3, SIRPB1, LILRB4, NIPA2, CKLF, SMIM14, PAFAH2, NOP58, TYROBP, JAZF1, SMG1, IFT25, RPL31, MDN1, RPL37, RAB11FIP1, TAPBP, ARGLU1, IRF5, GRB2, GNL3, ATP5MG, PIM2, ARPC5, WAS, ETV3, HS3ST3B1, CTDP1, JAML, SLC25A45, CASP8, RPL36AL, PLAUR, TBC1D10C, USPL1, LBR, CHAF1A, TRIM14, PGD, TOP1, H2BC15, LIMD2, IL16, CCDC12, ST3GAL2, HCST, GAK, STK10, CYBA, CYBC1, UBXN4, MAP4K1, ATP13A2, NOP10, HLA-DRB1, MSL3, SLAMF7, SAT1, MS4A6A, HNRNPUL1, RMC1, NHERF1, ARID1A, HSPD1, PHKG2, SMC6, MRPL34, GZF1, SELENOT, SBF1, REPIN1, RNF5, SFMBT2, DDX46, RHPN1, UBALD2, KLHL33, NUP210, MAN2B1, SLTM, TAX1BP1, MDFIC, RPS24, ARPC3, RPS6, MDM4, APP, RASSF5, SRP19, HSP90AB1, EPC1, HPS3, VMA21, TLR7, FCHO1, MPLKIP, PRMT2IP, ZBTB18, SEMA7A, ADA, MAP2K6, ST14, INPP5F, RNF144B, CD2AP, STAMBPL1, STMN1, SLC7A5, IDH2, MGST2, UBA52, GAPT, APBB1IP, PTPRC, CD47, RAB5IF, CDKN2D, MED30, KDM4B, CHORDC1, DDX6, ZNG1A, CFAP119, MBNL1, PPP1CA, HESX1, LST1, MAPKAPK3, NPC2, DDA1, LSM5, GLIPR1, RUBCN, CDC42SE2, CBFA2T3, SLC9A7, ZNF706, KCTD5, DEF6, GPBP1, RPL36A, BIRC6, MNAT1, PPHLN1, FRYL, SP110, ZC3H15, DIPK2A, OSTF1, BTK, TTC7A, RFTN1, SLC12A9, TRAF3IP3, RPS26, LRRC25, MAP2K1, DDX10, MAPKAPK2, SFT2D1, SETX, CAT, CD68, PSME2, CCS, TAF15, NFKBID, KLF6, SET, HUWE1, NFKBIE, UBL7, FYTTD1, NCF4, SKIL, IL17RA, LSP1, ARHGAP27, CNDP2, TM9SF2, SH2D3C, HSPA4, SMPD3, CD7, DNAJB6, TEX2, MS4A4A, SNX18, AHSA1, ZDHHC17, DUSP10, MNDA, B3GNT2, ARPC5L, RPS6KA1, MGAT4A, GPATCH11, TAOK3

Column: 41467_2024_51767_MOESM5_ESM.xlsx-Fb-gene
Genes (731): MYCBP2, COL3A1, IER3, ADI1, FAP, SOD2, ADAM33, TNFSF13B, CD302, LOX, CYP1B1, GSN, CYBA, SLC40A1, PLK3, SPOCK1, FRZB, VAT1, BMP1, ARF4, NQO1, CNIH1, TGFBR3, NDRG2, RGMA, TNXB, LHFPL6, XBP1, FGF10, MTCH1, SLIT3, ABCA6, EPHX1, CD63, ZFP36L1, RNASE4, PTGIS, LRPAP1, NBPF14, EGR1, COL14A1, COL1A2, SIGMAR1, MYC, NDFIP1, MT-ND3, PLOD1, OSR1, APOC1, IGFBP5, LGALS3BP, ADH1C, SELENOP, CFB, YIF1A, HTRA3, FBLN5, XPNPEP2, FAM110B, B3GNT9, ADAM12, LTBP3, CREB5, ADH5, PRNP, GALNT16, ANG, ADCY3, NDN, CCN5, F10, C16orf89, PLAC9, CHPT1, ADAMTS2, CILP, C12orf57, FXYD1, KLF4, PRRX1, LARP6, NR2F1, SPARC, S100A10, PANX1, SVEP1, PLAU, ATRAID, HSPB6, THY1, TSHZ2, NGFR, SFRP1, EMP3, CAPN6, HM13, RASD1, GGT5, MAGED1, FKBP9, CBR1, VIM, PYGL, CLEC3B, PRDX6, BDH2, CADM3, FAIM2, FMOD, KDELR3, SLC66A3, CTSL, LRRN4CL, ABCA1, FGF7, TWIST2, NOVA1, RTN4, SRI, SMIM3, MAP1A, ECM1, TUBA1A, SFRP4, SMPDL3A, SMOC2, ATF5, SLC43A3, ANGPTL2, SULT1A1, SEPTIN11, FIBIN, DLK1, GSTM3, OLFML3, CPQ, PHYHIP, TIMP3, SSR3, P4HA2, TIMP2, LAMB1, HSP90B1, MT-ATP8, MGST1, FAM3C, IGF1, DNM1, CHID1, INSIG1, SNED1, P3H4, SEMA3C, NOTCH2, COL6A1, KRT10, ALDH1A1, SSR2, LTBR, HDDC2, MMP2, C7, ABCA10, KDELR1, PMP22, PLPP5, RCN1, POSTN, FADS2, FTH1, AEBP1, CEBPB, AKAP12, PLEKHH2, NNMT, TMEM98, PRICKLE2, GORASP2, PDIA4, GRINA, FBXO17, GAS1, CD99, PTX3, S100A11, QSOX1, GLIPR2, FKBP7, PLTP, NFIX, NEU1, FASN, PCOLCE2, WIPI1, CLIP3, DAB2, SMIM14, G0S2, IGFBP4, S100A6, PLEKHA5, SCARA5, ADD3, ADAMTS12, LGALS1, TMEM119, LAMA2, NR1H3, HDLBP, MYADM, PCDH7, ITM2A, SERPINE2, SGCE, SPTSSA, ZFP36, NCALD, IAH1, CALR, MSC, PMM1, DPT, WDR86, BIN1, ELN, CALHM2, LAMC1, LSAMP, AKR1C2, PLXDC2, UGDH, NUPR1, FMO1, LAMB2, EPB41L2, CXCL12, CCPG1, CDC42EP4, PI16, PODN, FST, SERPINA5, COL5A2, TMBIM1, CCL2, RAB31, ITM2B, NUCB2, COL6A3, ABI3BP, FSTL1, PLAGL1, ITGA8, LPAR1, P4HB, SELENOF, PHYHD1, ACSL3, PNRC1, ASAH1, ANXA6, NFIB, AOX1, THBS2, EDNRB, EMC7, DCLK1, RCN3, IDH1, PCYOX1, FGL2, ARL6IP5, CDO1, PAPSS2, CIBAR1, GPX8, SNX9, NID1, OAT, ITIH5, ZNF385A, ZBTB20, TPST1, SHMT2, CD68, TUBB3, SH3PXD2B, FLRT2, USP53, PPL, SULF1, CTSO, NID2, SLPI, PGRMC1, CYP7B1, NT5E, SCRG1, MMP23B, FOS, TMED9, ZCCHC24, ERGIC1, ADAMTSL4, MFAP5, ANKRD35, CST3, MFSD1, PGD, FNDC3B, ADGRA2, PEG10, SURF4, PLIN3, TSPAN3, SERPINH1, TXNDC15, CEBPD, SCD, RPN1, PARVA, MT-CYB, IGFBP6, PLIN2, ERRFI1, GEM, VCAN, PTPRD, PIGT, SDF4, PPIB, STEAP1, GNG2, CPE, DDAH2, PYCR1, GYPC, BGN, MT-ND4L, ADGRD1, TMEM263, ANTXR2, NOX4, LMBRD1, STMN3, PRSS23, SLC39A7, ST3GAL4, SSR1, OSR2, HAS1, FKBP10, GFPT1, FOSB, CLEC11A, ECM2, GINM1, TNNT3, ASPN, PDIA6, BOC, PTGFRN, RNF24, GAS7, CHPF, ARID5B, KCTD12, C1QTNF4, PPT1, HEXB, MPZL1, C1orf122, PCDH9, MAB21L1, SEC24D, GLMP, MXRA8, OLFML2B, OSTC, TCEAL7, PLBD1, SOCS1, PDE4DIP, FKBP14, CFH, FTL, RPLP0, RBP5, PTGES, DDR2, COLEC12, PTGFR, ANK2, CBR3, CLMP, ADAMTSL3, TRAM1, MYOC, TMEM176A, CXCL14, ANTXR1, PCOLCE, TP53I13, CSF1, FGFR1, CTSF, FEZ1, MVP, PLD3, RPN2, OAF, TMEM35B, PTPRS, GLT8D1, SREBF1, MXRA5, GPX3, FRMD6, RBMS1, PDGFRA, RECK, TMEM45A, LDAF1, SOD3, LRRC59, COL6A2, LGALS3, AGTR1, MARCKS, F3, CTSK, CYBRD1, SELENBP1, KAZALD1, C11orf24, H6PD, EFS, CKAP4, CCN1, RNF146, FHL1, NEGR1, STT3A, SPON2, ACTG1, OMD, ISLR, IGFBP3, C3, ZNF503, TMEM100, SRM, GPNMB, UCHL1, MEST, VIT, CD248, RBPJ, HSD11B1, MAP1B, HIC1, IER2, BHMT2, MRGPRF, APOD, TMED10, PRDX4, JUNB, OGN, CREB3L1, PROS1, LSP1, TMED3, GPRC5A, FAM114A1, CDH11, PCDH18, CCDC80, SPRY1, GOLGA2, SSPN, TKT, LUM, LAPTM4A, ARL4D, GNPTG, CRISPLD2, MFAP4, INAFM1, BMP4, CHRDL1, NTRK2, CYGB, CTSA, MMP19, RBP1, PDE4D, DPYSL3, GSTM2, NAV1, AHNAK, SMAD3, WLS, NT5C, SH3D19, COL5A1, UAP1, CMBL, SNX21, SLC22A17, SCPEP1, ATP6AP2, MITF, SLC27A3, BICC1, S100A13, GDF10, MYDGF, DBI, CDIPT, SGCB, GLT8D2, GFRA1, SLIT2, SNAI2, MT-ND2, COL1A1, MMP14, CD276, FADS1, AKR1B1, TMEM214, PRKCSH, VASN, PID1, PRELP, PROCR, TMEM176B, KIAA0930, DPP7, NR4A1, SERPING1, PHGDH, LIMA1, ARL1, FBLN2, TMEM59, ABCA8, ABCA9, MFAP2, HSPA5, CPB1, LMNA, PIM1, RARRES1, TMED2, EMP2, ZFP36L2, ZEB2, FBLN1, PAMR1, PLAT, PCSK5, TMEM43, GLG1, GPC3, TCEA3, CRTAP, LAMP1, RUNX1T1, DDOST, GFPT2, DBN1, PLPP3, HNMT, PPA1, FAM20A, OLFML1, ID2, SSC5D, FMO2, MT2A, FXYD6, SERPINF1, SPSB1, SLC39A14, NENF, RABAC1, VGLL3, RARRES2, MEDAG, CPXM1, SERPINA3, S100A4, GPX4, RTL8C, RGS10, SIL1, WNT11, H2AJ, ANO6, PHLDB1, SGCD, PRICKLE1, POR, TENT5A, CALU, AP3S1, TSKU, BMPER, ADH1B, MT-ATP6, CMTM3, IL15RA, TMBIM4, AKR1C3, ASPH, LRP1, TIMP1, PTGIR, SYNGR1, YIPF2, COLEC11, RND3, LAMA4, CFD, MGP, GPC6, PTGDS, LTBP4, HAS2, CCN2, SDC2, SFRP2, GSTM5, C5orf15, FBN1, PDPN, PSAP, TPBG, TCF7L2, EFEMP1, ANXA5, PTN, ERLEC1, NFIA, LXN, SELENOM, SERPINE1, PLPP1, EFEMP2, IGSF10, C1R, MGAT1, NRK, THBS1, CREG1, G6PD, RUNX1, GSC, ADM, MRC2, CYB5A, C1S, FNDC4, NFIC, ANXA1, RAB34, EBF2, MID1IP1, NBL1, APOE, SLC35B2, DCN, STEAP4, COL12A1, EMILIN1, SELENOS, DHCR7, UROD, TNFAIP2, HTRA1, FUCA2, ANGPTL1, PLA2G2A, BST1, SPON1, RSPO3, MARCHF3, TMT1A, PDGFD, PDGFRL, CRYAB, EID1, AKR1C1, PLBD2, MLEC, GAS6, BLVRB, OS9, NFE2L2, RRBP1, CERCAM, FSTL3, PDIA3, KDELR2, RARG, COPB2, NFKBIZ, PIP4P2, TMEM9, PPIC, CD44, C11orf96, TNFAIP6, SRPX2, SRPRB, P3H3, ADAMTSL1, NAV3, CNPY4, TMEM39A, IL11RA, JUN, MAFB, ZDHHC1, TRIP10, PDGFRB, SRPX, RHOBTB3, C1RL

Column: 41467_2024_51767_MOESM5_ESM.xlsx-Fb_cycling-gene
Genes (1430): FGF7, ERCC1, VCAN, IFITM3, TCEAL9, TSPAN6, FN1, GOLIM4, COL4A2, APAF1, DBF4, MT-ND5, GET1, RCN3, H2AC14, RBBP7, HCFC1R1, MDH1, CDCA5, TRIP6, LAMC1, ERGIC3, MFGE8, SNRPA, PDGFRA, RPL13, PRICKLE2, BMP1, DSE, OLFML3, BLVRB, MAP1S, SELENOP, NUDT3, CFDP1, RPS18, MGP, PRSS23, NUCKS1, ELP5, CNTFR, TEAD1, C8orf88, CENPU, CKAP5, SOD3, PRTFDC1, NUTF2, MGST1, POGLUT3, PLAT, MZT2A, BRCA2, C1S, RIF1, BUB1, SETD5, SERPINH1, PRRX1, EGR1, WWTR1, RRM1, TM9SF4, CLDND1, CPAP, PLD3, KNOP1, NENF, CDCA2, SLC39A6, RRBP1, BACE2, CENPN, GPC4, PTN, MIER1, ITGB1, RPL37, BRD8, LAPTM4A, CARHSP1, WRAP53, TMEM50A, FBXO5, CD151, ANAPC13, CLIP3, MYDGF, BANF1, RCN2, NDUFS4, KNL1, C5orf24, VASN, GRINA, SPC24, CPXM1, SCPEP1, SGO1, MRPL11, KIF15, PDZD11, PBK, CAPNS1, CHID1, SYCE1L, RPL4, KDELR1, HPF1, COL6A1, ADD3, RAD23A, DTL, MZT2B, SORBS3, CEP170, ARMCX1, ATP2C1, BNIP3L, PHF19, CALM2, MNS1, TUBB2A, RPA3, PFN2, PPDPF, NUP35, SUCLG2, CDK16, CYC1, MKKS, DAP, PBX1, TMEM230, PRXL2A, CENPM, HTATSF1, HYI, PAICS, GSTP1, TPST1, CD302, CCDC80, TIMP1, CST3, CDK1, OST4, ACTA2, ALDH16A1, DTWD1, NFKBIA, H4C6, TPM4, TMEM101, FSTL1, TIMP3, EFEMP1, NPC2, AKAP12, SLC40A1, EIF2B3, POSTN, ZNF704, NPW, CNN3, NUDT16, GUSB, COL1A2, VIM, HMGN1, EEF1B2, KYAT3, HDAC2, OAZ2, EPRS1, NDUFB7, APMAP, PRKCSH, NDE1, TCF7L2, MELK, PAK1, NREP, AP1M1, ACTN4, EFEMP2, DCTN2, TEX264, CUEDC2, MAZ, COL1A1, RPA1, MCM2, MIS18BP1, CSRP2, SCLT1, TMPO, TSPAN14, GRHPR, UACA, PGAM1, TUBB, TPD52L2, GLA, SRPX, H1-4, HLTF, LTBP4, FLOT1, USP1, TGFB1I1, CKAP4, ZFP36L1, PRRC2B, ITGAV, RPL37A, GEM, SOCS2, RPL7A, EMP3, AKR1A1, RSPO3, SLC44A1, CTSB, CLTA, MAGED2, NECTIN2, VPS35, IFI6, HDAC8, EBF2, PRIM2, ANXA2, ITM2C, IGFBP4, DHFR, THY1, PRC1, MGME1, CCL2, SNRPB, CCND2, PSIP1, ECI2, ERG28, CRYBG3, HADHB, ALDH7A1, EPHX1, YIPF6, SLIT3, HMGN2, PSRC1, DEGS1, ERAL1, BCAP29, CYBRD1, LHFPL2, CPE, SCOC, C6orf120, ASPH, PTK2, BCKDK, RTL8A, EID1, VDAC1, HDLBP, MMP14, SMS, PGM1, ILK, NCAPG, ABCA6, GMPS, MXRA8, RTN4, LDHA, NEDD8, CHCHD10, COA3, CBX1, TSPAN3, SYNE2, LEPROT, SLIRP, SLC16A1, CKS2, PLSCR4, ORC6, SFRP1, TPI1, MRFAP1, PCDH7, C5orf34, SLC39A7, SNX5, CAVIN3, TSPAN4, CSE1L, BOD1, HILPDA, NDUFB11, CHAF1A, SNRPD3, MAP4K4, ACAA2, NCAM1, SESTD1, EIF3L, CNIH4, KIF22, HMGB3, MRPL27, TCEAL4, GNB2, ZEB2, F2R, ANLN, POLE4, LY6E, EPS15, C1QTNF2, SPAG7, DDAH2, ACADVL, SLC75A1, CREB5, SLF1, ARL6IP1, SEMA5A, RHOBTB3, ZYX, IGF2BP2, ID1, CALM3, ADGRL2, MGST3, TMEM14C, ATOX1, CDK5RAP2, GYPC, MKI67, PTGR1, C2orf69, HSDL2, SSB, RPL23, PHB1, PLS3, SEC13, RALA, TMEM59, SRGAP2B, HACD3, PMP22, NFIB, PXMP2, SNRPD2, COL6A2, CD63, RER1, INCENP, SGO2, LIMA1, PARVA, GNB1, H1-0, MLEC, CCDC18, RBPJ, NGRN, DCN, CNTN4, LSAMP, CFAP36, CDC25C, TMSB15A, FHL1, GOLGA4, OLFML1, NME4, COPS8, S100A13, GADD45GIP1, DCXR, RAB24, PRKDC, TRAPPC2L, PAPSS1, PDIA4, SGCB, BTG3, CTHRC1, IFNGR2, PLEKHO1, NAP1L4, PRDX2, ISYNA1, ECH1, SUDS3, WLS, GNS, TMX4, GPX7, COPS4, ADAMTS12, VCAM1, PDIA6, GPC6, CD248, RCE1, MRPS25, ECT2, FAM3C, FANCG, BUB3, PPIB, SNAI2, LRRC42, TUBG1, SELENOM, SMOC2, LRPAP1, KNSTRN, SELENBP1, SSRP1, SAE1, PIK3R1, COL18A1, AURKA, FOSB, TMEM26, MAN1B1, COL14A1, PDGFRB, PRDX3, NDUFA6, C1orf54, NSD3, ARF4, WSB1, EIF2AK2, FAM13A, TRAF7, ALDH6A1, CLSPN, UQCRH, SKA2, ID3, PGM3, ZWINT, BUB1B, NDUFAF3, YIF1B, AP2S1, PSMC3, RNASEH2A, PRDX6, CMBL, LSM4, LSM7, FXYD6, PPARG, SPATS2, LAMB1, CALHM2, MMAB, CIP2A, SPART, SLC3A2, RAB13, KLHDC3, C17orf58, TCF4, PRDX4, VPS35L, SPC25, LPL, ADAM12, CRTAP, GSTM3, DTYMK, STARD3NL, OSR1, HADHA, CRABP2, FGFR1, DDR2, NUCB1, MCM4, PDK4, PAFAH1B3, RHEB, PLIN3, RBMS1, MAP4, FLNA, CTNNBIP1, CDC42EP4, NCAPD2, RRM2, HSP90B1, RNF24, NEURL1B, DYNLRB1, CSTB, PIP4P2, MLH1, MRPS24, CDCA4, PTTG1, DGUOK, PHLDA1, PRKG1, XPNPEP1, CNTLN, UBA2, ENPP2, RPL27, STOM, ARHGAP11A, RPS15, CD81, RAB8A, FCGRT, FAM114A1, NRBP1, LMO4, SHMT2, ALDH1A1, MCRIP1, ENG, POLR2H, LARP1, BGN, SPIN1, C4orf46, AHCY, NRM, COLEC11, MVB12A, PRICKLE1, DCPS, MEX3A, LMF2, AURKB, SFRP2, RTL8C, ZNF492, ANGPTL1, GLRX5, PARK7, NHP2, ENOPH1, MT-ND3, LIMS1, HAS2, HMGB2, KIFC1, SLC35F5, TMEM254, SRI, PDIA3, ABCA8, UCHL5, SYNE1, TUBB6, RFC3, PSMC1, NAA38, PLPP1, SMARCA2, TP53I13, TFPI, GSS, NDC80, UTP11, RNASE4, SLC27A3, POLA2, TGFBR3, HACL2, RBMS3, NFIX, H3C2, CYSTM1, UBE2E3, HMGB1, NCAPD3, HELLS, MICU1, MFAP1, PGD, ATAD2, ATRAID, TP53I3, NDUFC1, MYH10, WASL, CMTM3, SLC25A24, YWHAQ, CAVIN1, OIP5, IKBIP, NBPF14, HP1BP3, TOMM5, PLPP3, DYNC1I2, C1orf122, RAB34, RRAGA, PLEKHJ1, BCHE, SPARC, TRIO, CKS1B, RANBP1, FTH1, SHC1, H2AC13, CENPO, PRDX5, FABP5, TTK, NAV3, ATF4, LIG1, HOOK3, LIX1L, SLC43A3, MTLN, COL21A1, HDGFL2, PHYH, TMEM128, EDNRA, COL16A1, CHD9, ADISSP, EMD, RPLP0, RCN1, NAB2, SDC2, SMC3, HSPA5, TMEM45A, RARRES2, SRPX2, RASSF1, BCL7C, H2AZ2, INAFM1, GOLT1B, TDP1, TOP2A, DERA, TMEM98, PPT1, FBLN7, PTOV1, RPS29, POLD2, MCUR1, TYMS, EMCN, ITM2B, TPR, NPM1, TNFRSF1A, DCLK1, NUPR1, TACC3, SLC25A36, MRPL37, SNRPC, MND1, CNP, EXTL2, KIF2C, NBPF26, NID1, CCNB2, COL6A3, ZNF385D, HMGXB4, P4HA1, ERI3, COL9A1, DCHS1, TXNL1, ARL1, SMIM3, RALY, MFAP4, G6PC3, PPAT, TUSC3, FBXO17, CCHCR1, DLK1, KLF4, TCF19, KDELR2, THBS2, MFAP2, HSPG2, FIBP, CBX5, DBI, XRCC1, CPQ, SARNP, LAMA2, RAB2A, LIFR, PTPRD, PLEKHH2, ATP6AP1, APOE, RPS24, LGALS1, GSTM1, DKK3, BLOC1S6, CCDC34, GBP1, KLHDC8B, IGFBP3, PLAGL1, RHNO1, CEBPD, COL3A1, DPT, COPS6, NDFIP1, CERCAM, TIMP2, NAP1L1, MRPL3, DLC1, SNRPE, YIPF3, JAM2, P3H1, ASF1B, MORF4L2, SVEP1, NR2F2, FBN1, DESI2, CAPN6, SESN3, H2AC16, ATN1, H4C3, MYO1B, ATP5ME, CCNG2, SSPN, AFAP1, GOLGA2, CDKN1C, KIF14, TPM2, GGH, TUBA1C, MCM5, FBLN2, UBE2C, LRRC58, PIGK, CDK4, MZT1, TMEM106C, RPL14, PTBP1, NFIA, MYL9, TUBA1A, KPNA2, RNF26, EPB41L2, H1-3, TRO, GPX4, HSPB6, FKBP2, MAP1LC3A, MOSPD3, WDR45B, LMNB2, RBFOX2, EEF1A1, NFIC, ANXA1, LRP1, CENPX, FOS, FNDC3B, SKP2, CENPH, IARS2, HAUS4, SERPING1, SMAD5, RCBTB2, APLP2, PCDH18, MDK, MLF2, RBPMS, RACGAP1, GOLM1, CENPL, PRCP, PPP5C, COL12A1, ABHD12, GSTM5, DHRS7, AP3S1, MRPS2, MORF4L1, APOC1, THRA, WASF2, HSF2, DDOST, SUMO2, SPTAN1, SLC25A37, POLR2E, PRMT1, EMP2, CHST14, EBPL, G2E3, PDLIM7, FAT4, HDGF, RMI2, KIF4A, CTSC, TIMM8B, POLH, PLEKHA5, HNMT, PHACTR2, TMEM18, DCTN3, MAP3K13, DMAC1, NRK, ITGB3BP, SASH1, PTMS, SSR3, HEBP1, FKBP10, SEC24D, ELAVL1, METTL26, GLMP, C21orf58, WDR41, DYNC2I2, LHFPL6, SPATS2L, SEPTIN10, UBE2T, EEF1G, CDCA8, COPS2, GNAI1, PLK1, BIRC5, RERE, AZI2, BNIP3, NSD2, HAX1, RPL24, SNTB2, KIF20A, ENO1, TRIL, C11orf24, RRP7A, PPIC, COX7A1, RHOC, MIF, BOLA3, IL11RA, ALDH2, RAB32, SPRY1, RBP1, CNPY4, PCLAF, BRIX1, CCNB1, LMNA, LAMA4, GRN, BAD, LMAN1, SERPINE2, LSM5, SIGMAR1, CEP57, IER3IP1, ROR1, EIF4EBP1, RPL10, YWHAE, TROAP, TXNDC12, ZC2HC1A, TTLL7, CHEK1, FBL, NUF2, FNDC3A, PHGDH, OAT, NRP1, RUNX1T1, ST3GAL3, ARHGEF39, ALDH9A1, SERF2, FBLN1, PSMB5, DAB2, TGIF1, RPLP1, DDB1, VLDLR, GTSE1, TMOD3, SDF4, KIF20B, NME2, SAR1A, ISLR, NDN, GMNN, CDC42EP1, NT5C3B, SRP72, MED8, LOXL2, CFL2, PAIP1, CALD1, DGCR6L, SEC61A1, LSM3, DENND2B, EBF1, SKA3, GNG12, CTDSPL2, FSCN1, S100A6, STAMBP, NELFE, DNAJC9, MBNL2, HIF3A, MAB21L1, RAB11A, RNH1, COLEC12, CEP290, ST3GAL4, BEX3, CD34, CDKN3, CRYL1, SEC22C, WDR83OS, PHIP, FUS, S100A11, PCOLCE, LITAF, CHLSN, GNPTG, RPL23A, ERLIN1, PDCD5, RAB9A, MEIS2, CCNB1IP1, MRPL15, IGFBP7, COPS7A, LRP6, MAD2L1, TSPAN5, SEC11A, TSHZ2, SPDL1, PRKAR1A, MYL6, DNAJC1, TFG, ACAP2, TMEM97, ADAMTSL1, HSBP1, TMEM9, RPL15, ATP1B1, GNB4, PEG10, CENPK, GNG11, ACAT1, MBIP, RND3, PLA2G12A, POLR2I, GNAS, DCTD, UGDH, BAZ1B, FANCI, CBR1, HMMR, CAMLG, PALLD, MEST, SAC3D1, FUNDC2, TCEAL3, SMC1A, VBP1, TMEM43, ZFYVE16, STT3A, CAPN2, FTL, SLC39A1, GPN3, RPL27A, PRR11, BOC, IFT22, TMEM14A, MANBAL, CDKN1A, ARHGEF25, PPP2R1A, FAM171A1, PLOD1, ZNF83, H2AZ1, PGRMC1, TRIOBP, UROD, RAD51AP1, H2AX, TPM1, CAPG, NOTCH2, BSG, H2AC20, ANP32B, WDR13, RIC8A, TCAF1, FXYD1, ARID5B, BAG3, OSTC, HSF1, TPX2, RPL13A, FNIP1, RNF146, CDCA3, RPL8, CENPF, RPA2, RAB1A, PAM16, CKAP2L, YBX1, ARHGAP21, MAP3K20, PLIN2, P4HB, NUDCD2, PLXDC2, EHD2, CKB, FKBP14, RPS14, MT-ND1, CCDC88A, MT-ND4, SF3B2, THOC3, NME1, CDC25B, AKR7A2, TUBB4B, MAD2L2, NDUFAF2, OSBPL1A, AK2, GSN, DNAJC15, MMP23B, LUM, IMPDH2, TRIP13, EIF2AK4, PPIF, RPL39L, PEA15, TMED9, FUCA2, PRPF4, APP, PMM1, CLEC11A, UQCC3, C7, ANXA6, PXDN, JPT1, NUSAP1, TMED1, SLIT2, TK1, MXRA5, CALR, RECK, AAMDC, DEPDC1, H1-1, DYNLT1, TMEM263, GAS6, FUZ, CTNND1, CIBAR1, MXD3, CTNNA1, CENPW, GABARAP, ANXA5, RUVBL2, RAC3, MPZL1, MRC2, TMEM109, TMEM256, DNMT1, WDR76, RPS5, SMAD3, DPYSL2, FERMT2, ELN, DUT, RPL35, RPP21, GALNT11, PIAS3, CNRIP1, COX8A, H3C3, GET3, CYB5R3, FAP, SEC23A, FOXM1, CAMK1, MYL6B, SELENOS, PHLDB1, ECRG4, PKM, WBP11, TIMM9, ZNF503, MATN2, SNRPD1, ARL2, RNF130, RPL17, MCM3, ANTXR1, MTREX, RPS8, SMC4, TMEM258, NTRK2, SERPINF1, KIF18A, SPTBN1, GLO1, RALBP1, NASP, PCBD1, DYNC1H1, UBE2S, GFPT1, TXN2, UHRF1, TMSB10, AIDA, CENPE, GPAA1, LGMN, MRPL51, COL5A1, XXYLT1, NDUFV1, RARA, ZNF738, SMC5, DLGAP5, CDC20, PLAC9, H2AC11, DPYSL3, TCEAL7, LGALS3BP, GPX8, NFKBIL1, IFNGR1, KMT2A, CHST2, SSR2, RAC1, OSR2, EFNB1, CDC50A, KIF23, CXCL12, CTSH, SUPT16H, NID2, H1-5, ROBO2, COL6A6, ITGA8, SRSF10, SEM1, ZNF106, MRPS18A, FLRT2, UBE2E2, LPAR1, CD59, SPOCK1, SMARCA5, PCNA, SELENOW, RAN, TWIST2, GAMT, PDAP1, ZCCHC9, CLIC4, ATL3, LMNB1, POLR2F, UBAP2L, MTCH1, C1QTNF4, SMC2, FAAP20, MMP2, LCORL, C1R, TOMM40, GINS2, XPO1, NDUFV3, RFC2, EHBP1, SACK1D, SMARCA1, AP2A1, SCARB2, MRPL39, DIAPH3, MARCKS, CCDC124, CDH11, EIF4H, UQCRQ, FHL3, CKAP2, DEK, SCARA5, VDAC3, ASPM, MESD, PHTF2, ARHGAP10, CCNG1, LRRC17, SPAG5, H2AC21, ADI1, TMEM147, LDB2, FAM110B, POLD3, SCARA3, RPL36, PFKL, PKMYT1, ELP3, NCAPH, BET1, EPS8, COL5A2, DYNLL1, IFTAP, HJURP, EEF1AKMT2, ADAMTS1, PLOD2, BIN1, RNF150, FEN1, EXOSC8, GPC3, NYNRIN, APOD, SH3BP5, GLIPR2, MANF, NEK6, CCNA2, BCL2L12, CALU, DCTN1, CCN1, CENPA, POC1A, POP7, NDRG2, KCTD12, LGALS3, IPO5, FZD4, HNRNPA1, PARM1, YWHAH, RFC1, FZD1, SUN2, MDFI, RPL10A, MRPL17, NR2F1, SPTSSA, ROBO1, RPS19, PIMREG, HNRNPDL, CAMK2D, EBP, GNAI3, GLT8D1, TUBA1B, SGCD, FKBP7, CDT1, MAGED1, CTSL, ATP5MJ, IGF1, PHPT1, GSTM2, TIMELESS, MAP1B, SERPINB6, UQCC2, BARD1, PLTP, OGN, EMILIN1, ANAPC11, TM9SF2, KIF11, VGLL4, RAD21, ENY2, AGTRAP, GANAB, PPIH, MPV17, TEAD2, ARF5, SEPTIN11, TULP3, RNASEH2C, COL4A1, AHNAK, MRPL24, TBL2, CMC2, RAMP2, LDOC1, NDUFB10, RUSC1, GINM1, SGCE, YBX3, SPARCL1, RPS2, RPN2, ADH5, RDX, ITGB1BP1
